Paper: PMC3365428
Gene lists read by software from the paper's tables and supplementary files (Rummagene). Names were converted to human gene symbols, whatever the organism studied; row order is not kept.

Column: emboj201291s2.xls-Sheet1-Gene_ID
Caption: Supplementary Table 1
Genes (2444): HPCAL4, TMEM100, CCR5, SDHD, HACL2, LRRC20, SULT2B1, ASNS, RAB19, ATL3, FASTKD5, TSPAN4, CXCL1, ASPRV1, ARHGEF19, ACSL4, HIGD2A, PLEKHM2, IGFBP4, ASXL1, FFAR4, TMEM9, ETNK1, ALCAM, POLD4, CLIC6, GALNT6, PIM3, RNF5, SHMT1, ICE2, BAG3, ID1, ZBTB45, LMO7, PIK3R2, MBP, ERLIN1, ANGEL2, ECI1, DGKQ, HEXA, GNA11, WBP4, HAVCR2, IFRD1, FPR2, DCUN1D5, PNLIPRP2, MATR3, SLC25A44, ZSWIM5, UACA, BOK, TNFSF10, TMEM201, CYP27A1, GLP2R, STAT6, UTP4, MAPK3, TMEM50B, RHOT2, CRYBA2, ARPP19, TSPAN12, ATG12, PDLIM7, H2AZ2, IGSF11, PXMP2, NOTCH4, LUC7L, IER3, POLR2J, CSTB, TAB1, HBEGF, RAB34, CASP1, APOBR, ESRRA, GRINA, TTYH2, ABCD3, CCN2, ECHDC2, RPAP1, PSD4, UNC13B, SNPH, MEP1A, EPN2, OTUD7B, XKR9, PPP2CB, GLRX, BPNT1, EEF1D, RNF44, HGF, TMEM237, MRPS7, NHERF1, YRDC, ITGB6, NABP2, IPPK, SURF4, SPINT2, DAB1, ANGPTL4, ZWINT, SRPX2, MAF1, COL4A2, NUS1, EBI3, ZMYND8, ESYT1, IQGAP2, ATG9B, SLC35A3, JDP2, SRSF3, COPE, IMP3, SEMA3F, TRIM15, BCL11B, ENO1, GIPC1, TCF23, SLC30A5, HNF1B, KDELR3, NPEPL1, CDA, SLC28A1, EPN1, STX1A, ITGA2, CDH5, ABHD11, C1QTNF12, ZMAT3, AQP3, FBH1, TXNIP, SLC17A4, NDUFB3, IL17RC, PAPPA, BABAM2, HIF3A, ZDHHC7, RPAIN, BTBD6, CCND1, LRP4, ADAP2, PRLR, COBL, GRK5, GSTT1, SLC2A1, USP12, ARL11, PRSS22, KCNK5, KLRG2, PLAT, RAB3GAP2, IRAK1, RASEF, JMJD6, SOCS3, MGAM, CPS1, TPH1, DHRS7, DEFA1, TTYH1, SLC66A2, PLS3, IL10RB, LCMT1, CASP9, SPP2, ARRB2, CLTB, NLRP6, GANAB, HOXA5, ZNG1A, SERF2, SERPING1, CGGBP1, TNFRSF21, VPS37C, SLC27A4, ADAMTS15, RER1, CYTH4, WIPF3, QSOX1, MAP3K3, ESPN, BICC1, BFAR, AGPAT4, MAML2, MGST2, PTER, SYP, RIN2, POLR1E, ERCC1, CAPN15, EMILIN2, DDAH2, PRCP, GALNT2, PFDN2, TFG, AVPI1, LY6D, SLC25A15, ATP5F1B, PTPRH, BCAP29, FADD, RFC4, KCNE4, CHST11, DCN, MBTPS1, TTLL2, ACVR1C, ARL2BP, WNT6, RABGGTB, GDPD1, ACKR1, SLC8B1, LCN2, UBL4A, SERINC1, EIF3D, TLE6, CRIPT, ATP10D, ALDH1L1, ANKRD46, CDHR5, CCS, ELOA, RHOB, PPP6R1, ANKMY2, PXMP4, CDC42EP5, GTF2IRD2, SBK1, LGALS1, TCEA3, PRMT5, UBE2H, SCRN2, SLC6A8, UQCR11, GKN2, DDRGK1, UBR2, ATP9A, CD63, MYO1A, RAB27A, SLC22A4, AGPAT1, STT3A, HERC2, EMILIN1, CD200, RILP, ATP5PO, SH3BGRL2, DLG3, PAPOLG, PPP1R14B, CCDC86, VPS37B, MOGAT2, UBE2D3, PABPN1, SERPINE2, ECM1, NR1H3, KRABD3, GZF1, ZEB1, ABCC10, MRPS25, EIF2S2, SERGEF, TMEM184A, XRCC6, MSN, FBXO25, OLFML3, LIMK1, NLGN2, GNPDA1, CALCB, TTC3, PITX2, DMAC2, GSTK1, IBTK, HACD1, PPIP5K1, ITSN2, NFIB, ACE2, CALML4, PPL, GAN, NUDT1, AREG, PLOD3, CARD14, THSD4, ADD3, LRP12, RAB2A, SNF8, SCARA3, BTC, PLA2G2E, ATAD1, UCK1, ITGA5, UBB, GALM, LAS1L, MLYCD, EDF1, DIDO1, ATP5F1D, AASDH, COQ4, HS6ST1, PPP2CA, ADPRH, LRIG1, SLC19A2, TBX2, MANEA, EPGN, S100A13, NOS3, RORC, CHUK, EPN3, TGIF1, CD72, ACP6, ABCC4, LDB1, GATB, MRO, DDHD2, CUL5, PTGFRN, SPHK1, CTNNAL1, S100A5, DPYSL3, APOC1, TRIM31, NR1I3, TARS2, NEK8, BAD, MICU1, MRPS6, ACADM, CSRNP2, DDX47, PLK2, STOML2, RBM8A, ADAMTS2, NPRL2, ALDH1A1, DYNC1I2, IL1B, COA3, PELI1, SLC45A3, KDM4B, TMEM127, ZCRB1, NEURL3, GSTZ1, NDUFB10, BAHCC1, PRKACA, BAIAP2L2, MYH9, OSBPL2, OSBPL6, UBA7, EMP3, ATXN10, APPL1, SUOX, AMBP, SOAT1, FOXP1, CERT1, NSMCE1, RBX1, TMEM135, CDKL5, COPA, NAA30, SLC10A6, GSTT2, TMEM126B, ARHGAP9, YBX1, MCOLN2, XPNPEP2, NOP14, CORO1A, POLE3, SCML4, BCO1, SPATA13, DOK2, AMDHD2, PEX11A, GDA, PPP2R2D, RAB5A, SMURF1, ARSG, AP1S1, CAPN8, EGFR, SLC1A1, PDGFRA, IL1RN, EXTL3, CLIC4, SLC15A3, ATG9A, F13A1, PRKCZ, CENPT, MXRA8, ADSS1, COL16A1, AQP11, KCTD2, LYNX1, RGS1, GADD45A, DDX27, LITAF, MYO1C, SENP3, SOX18, XPO6, ABHD1, NDUFB8, TFDP2, MYO7B, DGCR6, MTPN, SLC36A1, DQX1, EMP2, TOR1A, SNX10, CLPS, CTPS1, CDK19, TNFSF9, ABI2, TLR2, CRHBP, ERGIC3, DUSP1, BOLA2, ATP1B2, FARS2, SVBP, ICAM1, VLDLR, TBC1D15, ETFA, USH1C, FEZ2, STK17B, PLXND1, RALB, EIF6, LRG1, DDAH1, CDC42SE1, ABCF3, DICER1, KRT27, ETHE1, ANXA4, TMEM125, ZFYVE1, RIGI, ZNRF1, SF3B5, PKN2, GOSR1, NRG1, TTC39A, LHFPL6, PA2G4, AK3, TBC1D13, SLC7A11, PPARA, ACOT7, UNC45A, BBS5, SLC3A2, CNDP2, SOCS2, JUN, BCL2L13, DDIT4, CTLA4, MLXIPL, UBE2L6, HOXD8, HOMER2, TNF, NEUROG3, RPP21, GMFG, RGS10, MYH14, IVNS1ABP, ATP5IF1, TMPRSS7, AXL, MAL, REL, SLC9A8, EXOSC7, TAPT1, AVPR1A, ARID3A, AFTPH, LAMA5, CD93, TIMP1, SLC25A17, CUBN, FKBP11, ENTPD8, FBLN1, ZXDC, ADAP1, TMED9, IFT140, EPS8L2, SFN, SCARA5, PNPLA7, SAMD4B, CD40, CYP1B1, HSD17B11, HIPK2, B4GALT3, TTYH3, WNK1, CFP, MALL, ENG, MTMR11, HEPH, TRABD, BMP8B, PPP3CB, COX7A1, PABPC4, TK2, ANAPC2, TTC7B, TNC, MRC1, AMIGO2, GOLGA7, ATP2C1, SNX30, OPTN, MME, NDUFV1, FCHO1, IFNGR2, ARAP3, COMMD7, HSD11B1, PTRH1, NUMA1, ELMOD3, PRPF38B, PYCR3, SNTA1, S100A16, BST1, TUG1, AHI1, CLN3, FADS2, SLC22A1, TPI1, BBC3, PSAPL1, SYT8, NFATC4, SELENOP, SCP2, ADGRD1, PSME3, NT5C, DDT, S100A8, RASL11B, GDPD2, PNPLA6, CDKN1A, CLPTM1, NHLRC1, SERINC2, PRPSAP1, ZER1, DAG1, ACP2, MSI2, PTPRE, OMP, IRAK3, WAS, CASKIN2, MAOB, LYSMD4, NAGS, PANK3, MED4, PODN, WBP1, LAMC2, NDUFA8, HTRA3, FMO5, STX12, PDE6D, ATP1B1, ZNRD2, TUBB, CADM1, RIOK3, CTSS, RASAL2, OLFML2B, SUN2, PEA15, SORD, MERTK, SLK, ARF4, PLAUR, MSC, TSPAN1, CDKN2C, SLC35G2, DHRS1, CPT2, LBH, SOSTDC1, MTMR4, SGF29, LRBA, STRBP, NUP58, NDUFS7, ACSS1, EXO5, ANKRD22, PCBP3, COL4A1, IFT81, BLVRA, ITGA3, EIF2AK2, UBE2O, DAAM1, DNASE1, RFNG, WNK2, HYI, KRT23, CLCN2, COL18A1, GLTPD2, UBXN1, PLD1, NDUFA11, SCT, CBFB, TGM1, VEZF1, CCM2, DRC4, MT3, EHHADH, TKFC, ATP1A1, P2RX1, TMEM183A, TMEM53, BAG4, UBQLN1, LMBR1L, PDCD10, PRKAB1, CYB5A, PACS1, GPR107, PLCH2, SYPL2, IL11, ARG1, SLC39A5, TBC1D2, POLR2L, JPT1, CCDC85B, REG3A, PCNX1, PKD2, RTN4IP1, NDUFV2, ATP5PD, TMEM86A, PPIL2, TSC22D2, LDHD, ZFTRAF1, LRRK1, IGFBP5, SRPK2, HAGHL, PSMD1, PLVAP, OSGEP, NID2, DPPA3, RFC2, KCNV2, BCO2, CLIC5, NPY, THRA, MORF4L1, TNFRSF1B, DPYD, NRARP, RLIM, HSP90AB1, ATP5F1C, TIMP2, RDH14, KRT36, DYNLL1, FHL2, TENM4, DPM2, ACTN1, TLE4, MYO9A, HSP90AA1, THOP1, MRPL49, GNA14, SERPINH1, TMT1B, SOCS6, MDM2, YWHAG, PLAU, CBX8, KHK, IVD, MMP10, MTCH2, CSNK1E, PLPP2, UBA2, ZMAT5, SH3YL1, UBE2L3, SMARCC2, TM4SF5, CD44, NSUN4, VILL, SPRR2G, FAAH, PIPOX, ALDH5A1, S1PR2, SPINT1, SIRAL2, SAT2, DOLPP1, TEX261, FKBP9, PLEKHG6, GTF2E2, TRMT2A, WDR7, HPGD, ADCK1, GPT, ITPRIP, CAPNS1, PRR15, PDSS1, GCH1, STK39, CRYL1, CNOT3, ACY3, SLC26A4, TXNL4A, SLC38A2, ENC1, EBPL, PDE1B, PGAM2, LYPD3, COL5A1, KCTD1, HKDC1, MRPL33, TNRC6C, PPARGC1A, EPHA1, AMOTL1, CCL24, PLEKHG3, PPIC, PLA2G2A, TARDBP, NDUFA3, TTC39B, GLRX2, CCL25, P2RY13, VASN, GUCA2A, SAMD5, GBF1, RFFL, THYN1, SCNM1, VIL1, CSTF3, SIDT1, SNAPIN, FIBP, ATP6V1B2, MDH2, FST, NEO1, TRIM10, TEX264, RPL3L, MCEE, MRPL23, LMNA, FAHD2A, FAM234A, CALU, ANTXR1, BEAN1, NBL1, IDH3G, MEOX1, TMEM205, STK25, PRRG2, MED10, NR1D1, WASL, KCNK1, ANAPC13, MLX, ARHGAP32, INHBA, APOA4, ATP5F1E, TUBA1B, TSPAN2, WIPI1, IFT27, SLC7A7, TBL1XR1, SLC41A2, SREBF2, NUPR1, LIMD1, HDHD3, MTMR12, RDM1, P2RY6, ALDH3B1, DYNLT3, RAB17, APPBP2, GOLIM4, MYD88, NIPAL1, SRSF9, MYO10, TUBAL3, CBR1, IL10RA, NME7, PNKD, PLEKHO2, RAPGEF4, TPD52L2, NECTIN2, GUCY2C, NAT8, MOCOS, BAX, LYZ, ARPC5, VARS1, APBB3, ORAI1, WSB1, GGTA1, SLC22A5, CFB, SLC47A1, PODXL, XDH, SDAD1, PLIN2, HTRA1, STAP2, CSNK1D, SCARB2, CLDN2, RET, SLC35H1, RASSF1, HDC, ATP1B3, PYCARD, PPM1A, RHOJ, TIMM44, PHLDA3, ENPP7, IL1R2, HASPIN, CCL3, WWTR1, GPR160, PIGQ, EIF5, CCDC28A, IPMK, CH25H, CYB561D1, SHKBP1, MADCAM1, TNFRSF12A, HSD3B7, RENBP, ASPA, DDIT4L, BCL10, FASTK, DLG5, SLC35C1, SLC25A45, EMCN, FKBP10, SNUPN, YIPF1, H1-0, MAP3K8, RAP1GAP, SDHB, JAKMIP1, SLC35B1, NDUFA2, ANXA3, NID1, SOX9, EIF2B4, PIGO, RAB32, SLC7A3, ANXA8, PEF1, MRPS9, ARAF, RDH16, PTPRB, SELP, CMAS, DHCR7, RHPN2, QDPR, HAGH, RAVER1, ZNF260, SLC2A6, SLC35A5, PTP4A2, LMAN2, LRRFIP2, MRPL27, TAF3, PDGFRB, DNMT3L, KRT19, ABHD6, TIAM1, ANPEP, HADH, PLSCR1, MCM10, PUM1, PLPP1, GLOD5, SPIRE2, MMP3, DUSP10, IPO4, FLVCR1, ACOT11, GTF2F1, MAK16, TMCO4, CEMIP2, BDKRB1, DYSF, FCGR2B, MMRN2, ACO1, MEST, PDK1, MFSD2A, NDUFA13, ALS2, ENPEP, SPRR2D, NDUFB9, RNF130, GOLPH3L, CUTA, ITPKA, TMEM128, SLC25A11, UBE2A, CREB3L2, RPUSD3, COX7B, ECSIT, CTTNBP2NL, LYVE1, SPON2, SST, SLC51A, SLCO2B1, PPP1R9B, MRPS15, NAXD, MYLK, TRIM27, NRP1, TEK, CPE, CRK, FIS1, IGSF3, GSPT2, ASIC1, SKP2, CYB5B, CTNNBIP1, FLII, PREP, PCCA, PCBP4, CDX2, SLC37A4, P2RY1, SPC24, RNF121, HADHB, RBFOX2, NACC2, CAMTA2, NDUFAF2, RANGAP1, PEX16, PPFIBP2, SLC67A2, CRISPLD2, ILF2, DAB2, PPP1R11, ACER2, RGS2, PARD3B, LPCAT3, ATP5MC3, TERF2IP, MYL7, GOLT1A, SIVA1, TAOK1, AHCTF1, BLTP3B, KRT18, DUSP6, CARS2, HIC1, GDF15, CCT8, GLUD1, TIMP3, SLC5A1, NFKBIA, NABP1, NIBAN2, KRT7, DDC, C6, PPP1R16A, TMEM167B, R3HDM2, TMEM38B, IGBP1, B9D2, MIER1, KLHL42, EIF3G, UBP1, MARCKSL1, TONSL, ECH1, SLA, ARHGEF3, LGSN, SLC25A3, DEGS2, GNL2, FOXQ1, CAMK2D, BLNK, PYGO2, GTF2F2, UCK2, ZFP36L1, TTC4, NME1, ACO2, APOM, SNX13, FBP1, SLC1A4, PCBD2, TTR, TLE5, ERCC5, SYNGR1, C1QB, SLC27A2, AIM2, FMNL2, TRMT2B, KPTN, MAP2K3, CLIP1, RALGPS2, RBKS, PTGES2, NAPSA, IAH1, PCBP2, TTC22, ARHGEF1, GHITM, PPP2R5D, FA2H, CNNM4, TMEM63A, CTDSP1, TRIP10, ALOXE3, ATXN1, KLHL7, H6PD, HECTD3, CDO1, PPP5C, FBXO42, ACKR5, MST1R, NR2F6, SLC5A6, AGPAT3, NEU1, MBOAT2, ADIPOR2, ELOVL5, NAV1, PDZK1, FLYWCH2, KLHL22, NT5M, DLST, HNF4G, BRIP1, PIM1, RRAD, SEC13, UBE2M, TACR1, NT5C2, PLCB3, IGF1, GANC, CHRM3, MID1IP1, DGKZ, SLC7A9, POLR2G, ELF1, PRIMPOL, CDK5RAP3, S100A14, ERBB2, GJA1, LY6S, CHRNB1, MANBAL, CLEC6A, RIN1, VTI1B, CASP7, ZFHX3, ARC, MDH1, AAAS, HSD17B12, AMPD1, SEC31A, FBXO4, ATL2, ACAA2, PRKAR1A, ARHGAP18, IDH2, PPT1, AQP1, PPIP5K2, KANK3, ZSWIM6, CD68, UBE2F, TMEM131, RBL1, ADAM9, RIMS3, PRIM2, CHN2, ORC3, IMPDH1, ARHGEF11, SPP1, ACOT13, APOA1, ACLY, SLC11A2, MGAT1, ALDH16A1, PEX5, RFXAP, S100A6, SNX2, CBARP, CSNK2A2, ITGA9, NIN, POLR1A, LIPE, NSD2, CTSK, EMP1, ENO3, SLC5A12, PGAM5, VWCE, LLGL1, LGALS3, YIPF3, MTERF4, RNF11, PLPP3, SUSD2, TMEM86B, ARMC10, SLC31A1, CDS1, FAM110B, UBE2E2, GPRC5A, AIFM1, NXT2, RILPL2, SDC1, RNF167, CRIP2, SRP68, BBS7, POLR2F, ADH4, POLK, SLC4A4, ANKRD50, CXCL14, SOX4, CTSE, PGAP3, RIPK3, ADGRG7, BMI1, EDN2, RHBG, HPRT1, PHF13, RSAD1, COPZ1, BTD, SCAMP5, IFI35, NDEL1, ABCB7, CCDC134, SEC16B, ASS1, SULT1A1, ETFB, ZNF219, ANXA11, AKAP9, POF1B, TXNRD3, GORASP1, SLC25A5, GSTM5, TM9SF2, KLF2, HDAC7, HMGN3, BTNL2, GAA, PAPSS1, DECR1, SUDS3, DBNDD2, IFITM1, MEP1B, FMO4, NARF, ANO9, TLR1, CHCHD10, GOLGA4, BCL2L14, TMEM176B, MIF, CHST4, PTGES, PEPD, WWC2, ACSBG1, CYP2S1, NUDT7, EDNRA, ILDR1, CD14, LY86, HINT2, MPP3, CSF1R, DMAC2L, DUS2, APPL2, ENPP5, ZFAND2A, MGRN1, ARPC1B, MYO7A, TPST1, SPR, SLC16A5, IGSF9, SUPT3H, LPCAT4, WWP1, ERGIC1, UBTD1, THOC7, FURIN, TMEM139, HEXB, TNFRSF18, TMEM181, CHGB, SMOX, GAB1, DTX3L, SNURF, SFRP1, MAPKAP1, FXYD5, ALDH18A1, TNFRSF10B, SLC25A10, LAMC1, MICU2, SYTL3, NRN1, VPS53, DHRS9, PDX1, MRPL17, FGD6, CUL7, NPC1L1, MPND, MGP, EPHB2, ZDHHC13, CLDN15, SELENON, PDK3, TMEM141, RABGGTA, BEX3, AGMAT, MECOM, TMEM43, ARL6IP1, EFEMP2, CIDEB, RRP9, NDFIP1, ALKBH7, RFC1, VPS36, STXBP5, SGSM3, SHF, FAABTP, FOXA1, PSMC4, NELFCD, NDOR1, CRYZL1, SGPL1, KIF11, ADAMTS4, ABCG8, SRI, MAST3, USE1, CWF19L2, SNX25, ALDOB, SH3BGRL, OSR2, CTNS, STARD7, FUT2, SEL1L, PM20D1, GCNT3, SLC2A9, VWA5A, TMED4, CDK20, SH3RF2, PGS1, BICD2, ACADVL, PHACTR4, MTERF2, EDNRB, PRNP, TMEM178A, OVOL1, TRIM40, SQSTM1, VPS28, GTF2E1, RHBDF1, NFYB, UQCRH, SLC75A1, OBP2A, C1GALT1, TUBA1A, WTIP, PLPP6, LDB3, IL33, KBTBD2, IL24, ISCA1, TBC1D5, CRBN, TCF21, KYNU, TUBA8, FARP2, ITPK1, PECAM1, ARHGAP45, ANXA5, PRMT1, TIA1, SERTAD1, DOK3, AHNAK, RELA, GPAT4, CHCHD7, MACROD1, CAPN5, MYADM, PJA1, CTSL, ACD, TMEM41A, GTSE1, HLX, CGREF1, PHLDA2, NCF4, CD9, DTX4, CLDN4, PGRMC1, TMEM167A, TNK2, MAPK1, PLK3, ZCCHC8, TINAGL1, FKBP1A, CLRN3, HABP4, TNFAIP2, ZC3HC1, ABHD14A, TAMALIN, NUDT8, CCAR1, LMCD1, TRAF4, DMKN, REEP4, THNSL2, ATP5MF, LYPLA2, SCG5, EHD4, CD276, OS9, CYP7B1, ADK, PLA2G7, ASH2L, IRF5, FAM162A, CARHSP1, WDR75, EEF1G, KLHDC10, SLC68A1, ST3GAL6, TBX3, SNX11, XPNPEP1, CLIC1, YBX3, RABAC1, CCNO, GGT1, GPLD1, MOCS2, UBE2Q1, TPST2, NOL10, CEACAM20, NRAS, ZFYVE21, LAMA1, GPRASP3, ANXA1, CNPY2, KLF6, TTC19, ARPC3, GPR171, UVRAG, EARS2, B3GNT8, VMA12, SIRT1, GREM1, F8A1, PIGL, CCDC25, ALDH4A1, DNM1L, NPTX2, DHX36, C1QA, ARL6IP5, SH3BGRL3, RAB31, EIF2AK1, HCLS1, UNC13D, RWDD2B, RAP2A, UCHL3, GALNT18, P4HB, CARTPT, TRIM72, NDUFC1, GRB7, IYD, WFDC2, HK1, CHDH, UQCRC2, BRD7, TMEM204, PTPRF, FPGT, CYC1, SIN3A, GCNT1, RIN3, GTPBP6, HS3ST1, SQOR, PSMB10, ACY1, MFSD8, NDRG3, PLCD1, ATP5MG, WDR24, ENTPD2, SLC25A36, PNPO, TSHZ3, VWF, PTGR2, TM6SF2, IVL, PRKX, RRAGD, TSPO, MBOAT1, ALKBH4, RXRB, DHRS7B, NDUFS3, MMP7, ALDOA, PSME1, OLFM1, QRSL1, TMEM185B, SPEN, RAB8A, NOL3, HEMK2, LRP11, ABCF2, EML4, HSD17B4, ARHGAP27, ARL2, VAMP2, SDCBP2, LONP2, RRP12, RETSAT, PANK1, NCAPD2, RPRD1B, SLC25A38, PCYT2, NDUFB7, DPEP1, ESAM, ME2, GSS, MIER3, CCK, TAF12, PLA2G12B, DHX32, PMEPA1, CCDC92, NCKAP1L, MIB1, TBK1, IRX3, CLDND1, ACSM5, ADAMTS1, SPRR2F, ZSWIM3, CDC42BPB, ADGRL4, PI4KA, PPP6R3, CASP6, CDC40, INTS10, IER5L, TOPORS, PGLYRP1, RASGRP4, DUSP4, APLP1, IHH, KCNK13, RBP1, ACAD10, CNOT9, CAPN2, ATPAF2, NUAK2, ATP2B1, REEP3, ABHD3, NDUFS6, HDAC11, SLC38A8, MFGE8, PARVA, SLAMF8, CILK1, PLA2G15, RIPPLY3, TNNC1, NRDC, SCHIP1, NADSYN1, RAC3, SLC17A6, LST1, CRAT, DDX46, SLC40A1, AP2A2, CHRD, SLC16A10, GHRL, CES5A, CHKB, MMP2, CAVIN3, SPRR2A, UBE2D2, MGAT3, HOOK2, PRODH2, RXRA, COX7A2, HEXD, GNG10, CMTM6, TXNRD2, DSG2, TNFSF12-TNFSF13, FLT1, TOX, PLAC8, EPHX2, TNFAIP8, MARCKS, WWP2, CBR3, SUV39H1, RO60, CTSH, KCNJ8, BLOC1S2, E2F4, PMP22, RRP1B, UGT1A1, TIRAP, SDC4, TYSND1, LY6G6C, TLCD2, GATA5, MRPL52, CX3CL1, BSPRY, GALT, RAPGEF3, SLC5A11, UFSP1, PEX7, RERG, ACER1, SRSF7, GPRC5B, PTPN12, CEP83, WARS1, CCDC90B, GNPTG, ZBTB24, GPR146, MRPL14, FBP2, GDE1, CD86, LAPTM5, F2RL3, CTDSPL, SNX8, HAUS1, SNAI3, UBAC2, SLC13A2, CXCL16, HP, GALNT10, AIF1, AK2, EIF3I, PPP1R1B, APOBEC1, XYLB, GSTA4, SEMA4A, POMP, KRT84, EXT2, ADAM8, TRIP6, OSGIN1, NHERF2, NKX2-3, H2AC13, S100A1, DDX28, DOLK, TMEM82, RABL3, LNX1, BIRC2, EXOC6, ZHX2, CALM3, RFC5, ZZEF1, CDH16, MTA3, OPN3, EPHA2, GATA2, LXN, PSCA, SH3PXD2B, ADRB2, SUN1, ADGRG5, ACE, ATP6V0D1, BLOC1S1, TBCEL, ZNF280B, SLC25A37, EGR1, NDUFA9, GOLGA1, SPRED1, KLF7, BET1, FGF10, SAP30L, SLC41A3, REEP6, OTUD3, DNTTIP1, EGFL7, CYGB, COQ7, CDK3, MPP1, PRPS1, SEC14L1, ITCH, PLCL2, FLNB, PAK2, DNAJB6, OXSR1, KLC4, NAALADL1, S100A11, GTPBP8, PGC, SPRY3, OPLAH, FOXA3, NR5A2, BMPER, TPM4, HACD3, SCAMP4, B4GALNT2, IDH3B, TMEM109, CDX1, NDUFAF1, CD177, ZDHHC4, ADH1A, PGPEP1, CCDC80, UBE4B, MOB3A, BCAP31, ABR, SPSB1, TNIK, MS4A10, CITED2, PIAS3, DNAJC19, CD160, BGN, DNAJC4, MAP3K11, ENSA, PDK2, TXLNA, FMNL3, LYSMD2, RBM45, CXCL2, CYB5R3, EMC9, PSAT1, RAB11B, SPINK4, MTDH, RRM2, GUSB, PTPN1, MICAL1, RPS6KA3, SLC5A9, PSMC3, CXCL9, UBAP1, NEDD9, COX19, HDAC10, CNOT2, LIG1, NAXE, PEX10, LMAN1, NMRAL1, TRAPPC6A, NCOR1, SPATA2L, RAMP2, ZFAND6, NECTIN3, ARRDC4, KCTD17, RETNLB, NOC4L, APOC3, ZFP1, PLA2G2F, GPAA1, SOX5, SLC30A2, ARPC2, MMP14, GPBP1, STIM1, PRKD3, FRMD6, ERBIN, SNAP29, UNC5B, DNAJB12, IFITM2, SCIN, MAFG, LYPD6B, LRIG3, POLG2, TAB2, PAOX, SEPHS2, HEMK1, CHMP7, CRACR2B, PTGS1, PLA2G4B, SLC52A1, SLC6A4, STEAP2, S100A10, PRPF4, GALNT3, ARL14, STT3B, SLAIN2, FSCN1, TUBB6, SCLY, ITLN1, HIF1AN, SLX4, DNAJA2, MRPS35, SLC39A6, SH3GLB2, TMEM14C, GMPPA, TCEA2, GM2A, ST6GALNAC2, ENOX2, SNX24, PMF1, TRIM38, TRIM8, EIF2B3, GPATCH2, VKORC1L1, PRSS8, ROCK1, HMOX1, ANKZF1, CST3, PLA1A, NR1I2, RB1, RAB15, EPHB3, UBFD1, ANTXR2, YIF1A, TWF2, AP3S2, HMGN5, DNAAF1, LUZP1, ADAMTSL4, MAFF, DHRS4, POLD1, ACOT4, CITED4, TRIO, TYK2, ADCK5, HGFAC, DOT1L, NDUFA1, RAC1, TSPAN6, USP24, NUMB, PLCD3, XPNPEP3, ANO1, TMEM106A, TCEAL9, CCL17, FXYD3, POC1B, SEMA3B, MAGED1, CHIC2, ACADS, MSMO1, PROS1, SMPDL3A, GGACT, RAB11FIP5, SERBP1, GMCL1, TRIM41, COMMD3, OAT, RPS12, TNNI2, YDJC, PHF5A, TOMM7, ZNF394, RASL11A, FNDC3B, TMX4, CPT1B, NDUFA5, SPRR1A, GPC1, ZHX1, GADD45G, COG4, RFTN1, MAD2L1BP, NME3, NOTCH3, MMP13, SLC43A2, MTMR9, NQO2, CYTH3, TMEM59, TAPBP, IMPACT, PLAA, ABCD4, SEPHS1, CDK11B, CAP1, EIF4EBP1, CCNG1, SLC26A6, SEC14L2, TMBIM6, CD151, GSDMD, C4A, NCEH1, SSH3, ADM, KIAA1217, STN1, ENTPD5, GPX2, BCAS1, TMEM119, SOAT2, TMEM176A, LPAR6, DGAT1, SESN1, DRC3, PAN2, PCDH7, PDLIM4, RASA3, ALDH1B1, RIT1, ANXA10, DOCK4, HIPK3, DPP8, HDGF, GUCA2B, TUBB2B, CHTF18, SH3KBP1, BACH2, GIMAP6, MGAT4B, PHF10, HHEX, TNFRSF11B, NDFIP2, CNRIP1, RP9, F2R, STX5, GPR108, COL7A1, GAPDH, GLDC, TMEM120A, FRAT1, RALGPS1, MAF, FGD2, ST3GAL5, KLF9, PRSS12, CYP11A1, IP6K1, CUX1, SLC11A1, CAPG, HSDL1, COPB2, SEC24C, HMGCR, DYRK3, AGPS, PAF1, AGFG2, DHH, SPOP, STARD8, IMMP2L, TBC1D9, ZSWIM4, ABCD1, CRTAP, PYCR2, ABCC3, TTC7A, GNAI2, PFN2, NHERF4, STARD3, FAHD1, SH3GL2, ETFRF1, SLU7, ETS1, GPR155, MAPK11, SLC7A8, ADORA2B, ASAH2, PIGA, GPX3, DGCR2, HSD11B2, TSPAN3, PWWP2B, AKAP12, NSF, BET1L, ST6GALNAC4, RAB35, LGALS8, CNOT10, SPPL3, INSL6, CTSW, SETD4, PIP4K2A, RNPEPL1, TAF9B, MYO5B, MGST3, DISP1, SLC6A19, GAS7, FLRT3, FRMD8, TUBA1C, TFAM, CYBRD1, B4GALNT1, DCAKD, TMCC1, DERA, C1QC, PGLS, RABGEF1, FAM151A, TM4SF4, ARHGDIG, ITGB1, CLPP, TRPT1, GPSM1, TICAM1, NFE2L1, TMEM98, ARG2, HSPB1, ACSL5, TEX2, MAN2A1, PTK2, PDE1A, STARD4, PRODH, MOB3B, PLEKHF1, IGFBP3, DCLRE1B, RUNX1, BCKDK, ACBD4, CEBPB, MSLN, LGMN, TXN2, SLC25A42, DUSP3, TPBG, PARD6G, CAMK1D, SYNPO, ERGIC2, OCRL, KLHL6, COL6A2, ATG5, LRRC45, SLC50A1, RMND1, ETV4, RCSD1, TGFB1, LEMD2, S100A9, RCAN3, ERRFI1, SCAMP3, MRPS18B, TMSB10, NAPRT, ABCG5, BARX2, AQP5, LPAR3, SPARC, PUS7L, ELL3, PLD4, PMM1, ITGB4, SLC46A3, EDN1, SPATA6, AP3M1, UNC93A, VDR, STK32C, PER2, CACNA1D, IFITM3, THBD, APEH, ASB8, IL6R, CNP, CCND3, MAN1B1, CCN4, ERLIN2, RAP1B, MCF2L, PREPL, CHGA, PHLDA1, RNF144A, SLC34A2, GAL3ST1, NCDN, RASSF5, TREH, SPSB4, TINAG, CS, AMN, CD8B, SFXN1, ACSF3, KRCC1, FSTL1, ZFP90, MORF4L2, NFATC3, TAGAP, TREX2, GJA4, WIPI2, RPL22, NDE1, DSP, TYMP, PIGR, ACOT8, TCN2, FBXO10, SMOC1, MRPS31, CMBL, LOX, MLLT3, DGKA, NEK3, DUSP16, DUSP11, FAM187B, SGCB, COL6A1
